Paper: PMC9679648
Source: Rummagene, which extracts columns of genes from supplementary tables. Genes are given as human symbols even where the study used another organism, and not in the table's order.

Column: DataSheet_1.docx-2-HLA_allele_gene
Caption: the National Center for Biotechnology Information database (NCBI) (https://www.ncbi.nlm.nih.gov/) in the protein format ( **Supplementary Table 1**)  Click here for additional data file
Genes (6): HLA-A, HLA-DRB5, HLA-C, HLA-DRB4, HLA-DRB3, HLA-B
